Paper: PMC11401408
Gene lists read by software from the paper's tables and supplementary files (Rummagene). Names were converted to human gene symbols, whatever the organism studied; row order is not kept.

Column: 12864_2024_Article_10774.nxml-Table_1-Gene
Genes (12): DGKQ, EGFR, GNAQ, GRM5, HAAO, KITLG, MCHR1, MTNR1A, PTPRM, TDO2, TYR, WARS1

Column: 12864_2024_10774_MOESM8_ESM.xlsx-Sheet1-Supplementary_Table_S6_Gene_annotation_of_genomic_regions_with_strong_selective_sweep_signals_in_Luning_chickens
Genes (411): AASDH, ABHD17B, ACO1, ACOT12, ACTA2, ADAMTS19, ADGRA1, AEBP2, AGTPBP1, AK3, AK6, ALDH7A1, ALDOB, ANKRD22, ANKRD34B, ANKRD55, AOPEP, APBA1, ARB2A, ARHGAP22, ARHGAP42, ARMC7, ASCC3, ASIC5, ATG10, ATP5F1E, ATP5PD, ATP9B, AUH, B3GLCT, BAZ2B, BEGAIN, BLVRA, BNC2, BRPF3, C18orf63, C5orf34, C9orf85, CAAP1, CACNA1S, CACNA2D3, CAMK4, CASKIN2, CCDC102B, CCDC112, CCDC171, CCDC88B, CCNH, CCNO, CCSER1, CDC20B, CDC37L1, CDC42SE2, CDH2, CDH22, CDKN2A, CDKN2B, CDR2L, CEMIP2, CEP135, CEP290, CEP78, CERKL, CH25H, CHSY3, CHUK, CKMT2, CLPS, CLTCL1, CNTN5, COX7A2L, COX7C, CPLANE1, CR1, CRACD, CRIM1, CTSO, CTSV, CTSZ, CWC27, CWF19L1, CYB5A, CYRIA, DAPK1, DCAF12L2, DCP2, DDX27, DEGS2, DGKQ, DGLUCY, DHFR, DHX29, DIMT1, DIO2, DIRAS2, DLC1, DLK1, DMXL1, DOK6, DPH6, DSEL, DTWD2, EDN3, EFNA5, EGFLAM, EGFR, ELAVL2, ELMO2, ENTREP1, EPHB6, ESM1, EVL, FAM151B, FAM217B, FANCC, FAS, FAT1, FBP1, FBP2, FBXL17, FBXO15, FCHO2, FEM1C, FER, FEZ2, FKBP5, FNTA, FOCAD, FRMD3, FRMPD2, FRY, FXN, GAS1, GDA, GDNF, GGA3, GIN1, GKAP1, GLIS3, GNA14, GNAQ, GNAS, GOLM1, GPC6, GPR4, GPX8, GRAMD2B, GRB2, GRIK2, GRIN3A, GRM5, GUCY1A1, GUCY1B1, GZMA, GZMK, HAAO, HACD4, HAPLN1, HCN1, HIC2, HID1, HINT2, HMCN1, HMGCS1, HNRNPK, HOOK3, HSD17B4, HTR1A, IDNK, IFIT5, IFNW1, IFT74, IPO11, ISCA1, ISOC1, ITGA4, IVNS1ABP, JPT1, KCMF1, KCNA1, KCNA6, KCNG3, KCNV2, KCTD2, KIAA0825, KIF20B, KIF21B, KIF27, KIF2A, KITLG, KLK7, LANCL2, LEUTX, LHFPL5, LIFR, LIPA, LLGL2, LNPEP, LONRF1, LPAR1, LPL, LRAT, LRRC18, LRRC19, LRRC70, LYRM7, MACIR, MAN2A1, MAP1B, MAP3K1, MAP9, MAPK13, MAPK14, MAPK8, MCC, MCHR1, MCIDAS, MCTP1, MEF2C, MICAL1, MIER3, MIF4GD, MLLT3, MOB3B, MRPL50, MRPL58, MRPS27, MRPS7, MSH3, MTA3, MTAP, MTNR1A, MTREX, MUSK, NAA20, NAA35, NAV2, NCBP1, NDUFA9, NELFCD, NELL1, NFATC1, NFIB, NFIL3, NIM1K, NNT, NOX4, NPR1, NPY2R, NRG1, NRXN3, NUDT12, NUP155, NUP85, OTOP3, PAICS, PAIP1, PALM2AKAP2, PAM, PANK1, PCDH9, PGAP4, PGGT1B, PGM5, PGR, PI4KA, PIGG, PIK3C3, PIM1, PIP5K1B, PJA2, PLAA, PLEKHA5, PLPP1, PLPPR1, POFUT3, PPAT, PPIP5K2, PPP1R3D, PRELID3B, PRG4, PRMT3, PRR16, PRSS2, PRSS3, PSAT1, PSD3, PTCD2, PTPRD, PTPRM, PUM3, QNG1, RAD17, RASA1, RASGRF2, RBM46, RCL1, RFX3, RGS7BP, RLIG1, RMI1, RNASE6, RNF170, RNF180, RNF20, ROBO2, ROR2, RPS23, RPS6KA5, SEC61G, SERPIND1, SETD9, SHB, SLC16A12, SLC16A5, SLC16A9, SLC1A1, SLC24A2, SLC25A1, SLC25A19, SLC25A29, SLC25A46, SLC25A47, SLC26A8, SLC27A6, SLC28A3, SLC35H1, SLC6A5, SLCO4C1, SLF1, SLITRK5, SMPD2, SNAP29, SNRPN, SPTLC1, SREK1IP1, SRFBP1, SRPK1, SSBP2, STAMBPL1, STARD4, SUMO2, SYCP2, SYK, TANC1, TBC1D22B, TDO2, TDRD7, TEAD3, TEK, TFEC, TIMM21, TJP2, TLE4, TMEM161B, TMEM167A, TMEM171, TMEM174, TMEM215, TMEM252, TMEM267, TMEM47, TMEM94, TMOD1, TMPRSS15, TMTC3, TMX3, TNFAIP8, TNPO1, TOPORS, TPK1, TPPP2, TRABD2A, TRIM36, TRMT9B, TRPC6, TRPM3, TSEN54, TSTD2, TTC7B, TUBB1, TULP1, TUSC1, TUT7, TYR, UBAP2, UBE2E3, UBE2R2, UBQLN1, VCAN, VLDLR, VOPP1, VPS13A, VSTM4, WARS1, WDFY4, WDR25, WDR36, WDR70, WDR72, WDSUB1, XPA, YTHDC2, YY2, ZBTB35, ZC3H11D, ZCCHC9, ZFYVE16, ZNF366, ZNF608, ZNF831
